Source: Rummagene, which extracts columns of genes from supplementary tables. Genes are given as human symbols even where the study used another organism, and not in the table's order.

Genes (10): ASXL1, CEBPA, DNMT3A, FLT3, KIT, NPM1, NRAS, RUNX1, TET2, TP53
Column: v1.xml-Table_1-Unnamed_0

Paper: PMC10230947
